Paper: PMC9918529
Source: Rummagene, which extracts columns of genes from supplementary tables. Genes are given as human symbols even where the study used another organism, and not in the table's order.

Column: 41598_2023_Article_29596.nxml--Nearby_Gene
Caption: associations between these SNPs and vitamin D in our dataset, two SNPs (rs3755967 and rs1083**2**)  Summary statistics of the significant SNPs (p-value < 0.05) in SNP-exposure associationGCCOPB1ACTE1PSEC23ANPHS1ADH1BMAFTRR, LINC01229NPAS2C1orf94BCAS1, CYP24A1UGT1A5DSG1PADI1HSD17B11
Genes (11): ADH1B C1orf94 COPB1 DSG1 GC HSD17B11 NPAS2 NPHS1 PADI1 SEC23A UGT1A5
